Source: Rummagene, which extracts columns of genes from supplementary tables. Genes are given as human symbols even where the study used another organism, and not in the table's order.

Genes (488): GAA, CHRNA1, MAP1S, SPG11, CASKIN2, KCND3, CIC, PUM1, LAMA2, SLC12A6, MICU1, NAGLU, LAS1L, REEP1, CHMP4B, CC2D2A, NUP85, CEP250, MED12, EGFL6, NALCN, FLNA, MIF4GD, ADNP, SMARCC2, TUBB3, TTC7A, AACS, MRPS7, ADAMTS13, TMEM108, ECI1, RAPSN, DNAH7, COL6A2, RPL15, TCF7L1, KIF1B, CHD1, UVRAG, KCNE1, PLK3, CHD3, PMPCA, TCF7L2, SCN7A, TRAF7, NPHP1, CLTC, KDM6B, BCAM, PCOLCE2, COL4A2, MFAP4, ALG14, ACTG2, STPG4, ADAMTS10, ARHGAP32, TBCD, ZMIZ1, SLC16A2, KMT2D, TBCB, SRPK3, USH1G, RAC3, KLF8, NAGA, SLC12A2, MYLK, SCN8A, NPC1, NDUFA9, CELSR1, COL1A1, GABRG2, CACNA1C, AP4B1, DNAJC13, DVL2, MEIS1, DYRK1A, ARID1A, DOCK10, CAMK2B, USP1, ADCY2, TCTN2, NEFL, MORC1, NBEA, UBE2A, DUSP22, TCIRG1, PLEKHG1, GRIN2A, GABRB3, TFE3, CSNK2A1, KCNJ10, SETX, GRB2, PKHD1, MFN2, ARL13B, GBE1, SATB2, TMEM237, CAMSAP1, OPHN1, PIEZO1, SCN4A, SF3B4, CHRND, POLR1A, GPX4, AVPR2, ZMYND8, ELP2, NEUROD2, DYNC1H1, GMPPB, KDM5C, SLC25A19, B9D1, DNER, NUP188, GTPBP3, MEX3C, TPM2, L1CAM, NCOA1, UPF1, MYBPC2, RPS23, MACF1, GNAO1, DALRD3, SPOP, COG5, TNXB, UBA2, ITPKC, ATP2C2, COQ8B, MBD6, ATRAID, URB1, SEC14L5, EP300, SGSH, SMG6, GUCY1B1, CCT6A, USP7, EDEM1, KLHL14, KANSL1, DNAH14, LYST, TNFSF18, KCTD2, MORN3, EHMT1, ELOVL3, CASK, KCNH2, ZIC1, FAM186A, RPGRIP1L, H6PD, MRPL58, MYL11, ARMC3, MICAL2, CACHD1, ABHD16B, PIK3C2A, DYSF, RECQL5, CHRNG, MN1, GLE1, WDR37, KCNB1, TYMP, QRICH1, LGR6, CAPN6, ATAD3B, ATG4D, ECEL1, RELN, GPRASP1, DBH, PUM2, SKI, ADAMTSL4, FBXO11, PAPOLG, BGN, TNNT3, TSFM, NSD2, KDM6A, TTC39A, TRAPPC5, MYH3, VPS13D, ZNRF4, F10, ZNF227, ANKRD46, TNNI2, COL6A1, PYROXD1, MMACHC, SHANK2, TPP1, SMAD3, TCN2, PHF8, KIF25, TTLL10, DOK7, RBM27, SLC26A4, C2CD3, AGR2, ACAN, GUCY1A1, FREM2, CNOT1, ANKRD11, NRXN3, TBCK, SLC16A5, PIEZO2, MSRA, MEGF9, PHKA1, UQCC3, PAQR9, BLTP3B, SCARA3, ADAMTSL3, SOS1, PHLPP1, AMER1, TMEM67, SCN11A, FOXE1, GALT, DACH1, ATP8A1, ZMYM2, SCN1A, NOTCH2, DMGDH, GGA3, CACNA1H, EMC1, BLTP1, COG7, CYBC1, CYC1, FOXP1, ATP7B, RAD51, OTOP2, SAE1, KDM1A, TCTN3, TAP2, FLNC, GLB1, AHI1, ARID1B, MCF2L2, HID1, SMARCA4, TRIP12, ZNF292, SACS, KIF7, MECP2, AARS2, MT-CYB, ASXL1, ZC4H2, AGT, NACC1, SCN5A, CYP11B1, PKD1, SPR, HSPG2, POLG, CHD2, TSC2, KIF5C, U2SURP, SPTBN5, PCCB, POMC, ERCC3, EPN2, IFT140, WWOX, MAGEL2, ATP7A, CHRNB2, AIMP2, CDK5RAP3, RBM10, KAT6B, PTPN11, NOVA1, SS18L1, ALMS1, GYS1, SHKBP1, HIVEP2, CSPP1, ZBTB47, NRSN1, HUWE1, PTPN5, GJD3, TMCO2, PLXNB3, PI4KA, ARID4A, SNAPC1, MAPK8IP3, RARS2, RANBP2, KIAA1210, TTC21B, NDUFA10, CITED2, AKNA, TMEM138, SLC13A5, OFD1, ENTREP3, ADCY5, NT5C, SIRPG, AGRN, KIAA0930, TELO2, SLC35B4, COL6A3, SPTB, ALDOA, RTTN, F8, COL25A1, ARF1, NDUFAF5, TTN, ZDHHC9, TSEN54, FBN2, ATXN1, YWHAZ, CD19, MT-ND5, TTI1, GABRA1, MYH11, GNB1, ANK3, SBF1, SPAST, CFTR, ABL1, COL7A1, IREB2, DROSHA, NGLY1, KCNT1, KLF6, MKS1, LRP2, ZNF534, METTL5, HCLS1, BCL11B, BCL6B, BMP4, TRPV4, DIAPH1, MYLK4, SLCO5A1, TCTN1, NAP1L5, FRMD7, LRP1, ADGRL3, NOTCH1, PDHX, AFF3, DOHH, DHODH, DOCK8, RYR1, ABCA4, IFIH1, PPP1R26, PADI2, HCN4, SPINK5, SULF1, NUBPL, CHD5, SAP30L, FAT2, CTCF, DCC, IFT172, CHST2, MT-CO1, PCDHB4, CHRNA2, DMXL1, BCAP31, GALK1, CYP11B2, SAP30BP, ANK2, PLP1, TMEM216, PPM1D, PDE4D, MECR, RERE, UNC13D, MID1, ETS2, TRIO, WFS1, TUT4, CHKB, TBL1XR1, SGCE, INPPL1, ACTC1, UNC13A, SLC52A2, SOX5, KMT2B, SYNGAP1, SCN9A, SON, DHCR7, TNFAIP3, ATP5PD, ATP1A2, MYH2, SCN2A, CEP290, SLC4A2, B9D2, TMEM231, MUC16, SZT2, TNPO2, CLCN1, KSR2, CHRNB1, OTOP3, KCNQ2, FDX1, ACO2, FMN1, VAC14, SUMO2, TMEM39B, H3-3B, POLR3D, ANP32B, ITGB4, MED14, RRM2B, SAMM50
Column: pone.0309205.s005.csv--gene

Paper: PMC11670971
